Source: Rummagene, which extracts columns of genes from supplementary tables. Genes are given as human symbols even where the study used another organism, and not in the table's order.

Genes (39): ACSF3, BPIFB2, C6orf58, C9orf78, CBX1, CKLF-CMTM1, COL28A1, DCAKD, DDX50, DIO3, DMBT1, DNAL1, DRD1, DSCAM, EQTN, IRS4, LARS1, LTF, NAP1L3, NDUFA5, NDUFS8, NSMF, PGBD4, PIP, PRH2, PRR4, RCOR2, SERPINA3, SLC25A28, SNX31, SOX10, SRP9, TACC1, TBC1D10A, TBC1D22A, TCN1, TTC8, VAC14, ZBED6
Column: CAS-116-1522-s003.xlsx-Table_S3-Table_S3_The_correlation_coefficient_between_genes_modules_and_phenotypes

Paper: PMC12127099
